Paper: PMC5964025
Source: Rummagene, which extracts columns of genes from supplementary tables. Genes are given as human symbols even where the study used another organism, and not in the table's order.

Column: v1.xml-Table_1-Gene
Genes (9): ZEB1, CDKN2A, PIK3CA, SSTR1, JAK2, BCL2, PTEN, ARID1A, IHH
